Paper: PMC12330115
Source: Rummagene, which extracts columns of genes from supplementary tables. Genes are given as human symbols even where the study used another organism, and not in the table's order.

Column: 13020_2025_1180_MOESM5_ESM.xlsx-Core_target_screening-name; 13020_2025_1180_MOESM5_ESM.xlsx-Core_target_screening-shared_name
Genes (461): ASIC3 ESRRA AKT1 GRK6 SYK EPHB4 KDM3A GRIA1 PDE4D WEE1 HDAC10 EGLN1 GSK3A HTR1B LIMK1 NOX4 SMPD2 CYP2D6 CA12 PRKACA GABRA1 PLA2G10 ROCK2 ESR1 DUSP16 ABL1 HTR5A KCNN3 SNCA CDC25B PTPN1 SLC29A1 PDE1B CASP2 PDGFRA QPCT ADORA1 PKN1 HTR2A SLC18A2 APEX1 HSPA5 OPRD1 PI4KB CHRNA3 EGFR RAF1 ASAH1 KCNN2 BACE1 OXTR ADRA1B CA14 DTYMK ALDH2 LGALS8 MST1R GRM5 SIRT3 XDH EPHX2 CHEK1 CHEK2 PAK4 NPC1L1 CYP1A1 MYLK NR3C1 ADRB2 MPO DYRK1B MAOA TGM2 CHRNB4 MGMT NOS2 DAPK1 CTSS MMP3 CDC42 SOAT1 POLB PLAT ALOX12 DNM1 LGALS4 ADORA2B MC4R VCP AURKB INSR PDE5A CCNB3 TBXA2R CYP2C19 SLC47A1 HPGD CDK5 IMPDH2 MMP7 FOLH1 AHR IRAK4 HSD11B1 PLA2G2A KCNN1 MET ADRA1D CAPN1 HCRTR1 ADRA2C LGALS3 ERN1 DNMT1 CA1 CHRM5 MKNK1 PDGFRB BCL2 GUSB GART KCNA3 ICAM1 GLO1 CA6 RELA SIRT2 CHRM4 ADRA1A EIF4H PTPN22 PRKDC ALPL CTSH PTK6 PIK3CA CASP3 PGD SELP LNPEP TTR NEK6 MAOB ADORA2A FLT1 STAT1 KLK2 BMP1 HSP90B1 RPS6KB1 ESR2 PIK3CB MAPT LCK FYN MAPK8 PITRM1 DHFR ABCC1 TOP2A PRKCA PRF1 PARP1 PNOC PTPRS HIF1A SCN9A PTGES CYP11B1 ADRA2A HCAR2 CTSK KDM4C CHRNA7 AKR1B1 CDK6 AKR1A1 PNMT CDK8 CSNK2A1 MGLL ADA MTNR1A HTR1E GSK3B OPRM1 CASP8 MAP2K1 MANBA CTSC NAALAD2 TRPM8 ALOX5 APP AR DRD2 SQLE HDAC8 MMP1 CDK1 CA5B RBBP9 MTNR1B SLC37A4 CDK2 HSP90AB1 HSP90AA1 DRD4 CACNA2D1 PDE9A HTR2C TLR4 SCD OGA CA7 HTR1A PTK2 CMA1 SLC6A4 HRH2 TERT MME CA3 CA4 ROCK1 SLC1A3 NGFR HTR4 HRH4 GGH CDK4 HK1 LGALS7 OGT PABPC1 CSNK1D SELL AKR1C1 PIK3R1 F3 CYP11B2 PPARD DRD3 SCN4A CHRM1 SIRT1 MMP14 KDR FLT4 CYP2C9 EPHA2 TYMP STAT3 HTR3A STAT6 NTRK2 ADRB3 MMP13 NMUR2 SLC6A3 PRKCD MIF TK1 GRK5 CLK1 PLA2G1B PYGM ST6GAL1 PLK4 ADAMTS5 ABCB1 HCK HCRTR2 IL2 SIGMAR1 TUBB3 FLT3 PRKCZ ADORA3 AVPR2 CPT1A SGK1 CASP6 ADRB1 ABCG2 CASP7 MAP4K4 DHCR7 MTOR ADAM9 TNKS2 GABRA5 CDC25A ALOX5AP NPY5R MAPKAPK2 DRD1 CDK5R1 HTR1D TYR MMP12 ANPEP ERBB2 CNR1 ADRA2B CA9 PDK1 PTGS2 ADK PYGL AMY1A PFKFB3 EDNRA CTSL AKR1C4 NR3C2 CA5A CASP1 IGF1R CYP19A1 TTK XBP1 CES1 ESRRB MMP16 ADAM10 RAC1 CYP1A2 RET CHRNA4 NTRK1 PGF CCNA2 KLK1 PNP CFTR HRAS AURKA MAP3K14 MAG ELANE HTR2B NFE2L2 CCNC ARG1 PLA2G7 HSD17B3 PLK1 CTSB CDK9 HTR7 KIT TYMS JAK3 CBR1 MMP2 DAO DPP4 TACR2 MAPK14 CALM1 PDE7A IKBKB TOP1 F2 CYP3A4 TNF CA2 ODC1 TBXAS1 BCAT2 HSPA8 PPARG DRD5 SLC6A2 SOAT2 ECE1 MGAM MAP2K2 SELE BCHE TH TNKS PIM1 DYRK2 CAMK2B RPS6KA3 NQO2 CD38 HPRT1 ADAM17 SRC JUN CSF1R CA13 HPGDS PARP10 AKR1B10 FUCA1 AXL DYRK1A PIK3CG ATIC RIPK2 FGFR1 HTR6 TRPA1 JAK2 CYP1B1 ENPP2 NUAK1 CCND3 PLG MMP9 ALOX15 KCNH2 AKR1C3 GAPDH COL18A1 RXRA BRAF MMP8 FAAH SLC9A1 MAPK3 PLA2G4A COMT PTGS1 P2RX7 ST3GAL3 GRM1 ALK NR1D1 PARP2 PDE4B SERPINE1 MAPK1 TSPO MCL1 FASN ZAP70 SLC5A1 KIF11 SLC5A2 PTK2B HDAC11 NAE1 HRH1 PIM2 DYRK3 SAE1 PLK3 PIK3CD PSEN2 CRHR1 FDFT1 MPG SHBG ACHE DGAT1 TUBB1

Column: 13020_2025_1180_MOESM5_ESM.xlsx-92_core_targets-name; 13020_2025_1180_MOESM5_ESM.xlsx-92_core_targets-shared_name
Genes (92): CTSB MMP2 HSPA5 DPP4 SLC6A3 SERPINE1 JAK2 CALM1 GRM5 CASP3 ABCB1 MPO CYP2D6 STAT3 JUN HSP90AB1 ADRB2 LGALS3 SLC6A4 EGFR MAPK3 GSK3B AKT1 RELA SIRT1 CYP19A1 PIK3CA BACE1 ESR2 PPARG KDR MMP7 PTGS1 ABL1 BCL2 CYP3A4 NTRK1 PTGS2 MCL1 HIF1A ABCG2 GRIA1 PLA2G4A FASN CDK4 NTRK2 HTR2A MAPK14 CYP1A2 TH CASP1 MAPK1 NR3C1 PRKACA AR ERBB2 IL2 TYMS APP HPRT1 GAPDH DRD2 MTOR MAPT MAOB PIK3R1 OPRM1 CDK1 FYN ESR1 NFE2L2 ICAM1 PLG KIT TLR4 ACHE SNCA CDC42 CCNA2 HRAS MAOA PRKCA CDK2 TNF COMT CASP8 PARP1 HSPA8 SRC MMP9 HSP90AA1 PDGFRB
